Paper: PMC7004530
Source: Rummagene, which extracts columns of genes from supplementary tables. Genes are given as human symbols even where the study used another organism, and not in the table's order.

Column: CAS-111-637-s003.docx-0-GeneSymbol
Caption: family members were screened and found to be significantly upregulated in A549/DDP cells (Table **S1**)  Click here for additional data file
Genes (6): TRIM15, TRIM23, TRIM31, TRIM4, TRIM46, TRIM74
